Paper: PMC3467333
Gene lists read by software from the paper's tables and supplementary files (Rummagene). Names were converted to human gene symbols, whatever the organism studied; row order is not kept.

Column: v1.xml-Table_1-Sirtuin
Genes (7): SIRT1 SIRT2 SIRT3 SIRT4 SIRT5 SIRT6 SIRT7
